Paper: PMC9545443
Gene lists read by software from the paper's tables and supplementary files (Rummagene). Names were converted to human gene symbols, whatever the organism studied; row order is not kept.

Column: GCC-61-653-s001.xlsx-Sheet1-Oncomine_comprehensive_assay
Caption: full exons, copy numbers, and fusions of current clinical relevance in 161 genes (Table **S1**)  Table S1 Oncomine comprehensive assay  Click here for additional data file
Genes (85): SF3B1 BTK TERT H3-3A CCND1 GNAS ESR1 JAK3 FOXL2 MED12 ERBB2 KRAS MYC U2AF1 MAP2K1 STAT3 MYCN SMO GNAQ PDGFRA KNSTRN AKT2 NRAS AKT1 FGFR1 RAC1 RHEB CSF1R AXL EZH2 FGFR2 SMAD4 MAP2K4 IDH2 FGFR3 FGFR4 MAGOH HNF1A PDGFRB PPP2R1A PIK3CB MAPK1 CHEK2 AKT3 MAP2K2 XPO1 RET SPOP TOP1 MTOR EGFR MET FLT3 GNA11 JAK2 NTRK1 ALK PTPN11 MYD88 CDK4 JAK1 RHOA HRAS ERBB4 MAX DDR2 ERCC2 IDH1 KIT MDM4 NTRK2 CBL SRC AR ROS1 NFE2L2 PIK3CA BRAF ARAF KDR CDK6 H3C2 RAF1 GATA2 CTNNB1

Column: GCC-61-653-s001.xlsx-Sheet1-Unnamed_1
Caption: full exons, copy numbers, and fusions of current clinical relevance in 161 genes (Table **S1**)  Table S1 Oncomine comprehensive assay  Click here for additional data file
Genes (48): ATM SMARCB1 NOTCH3 FBXW7 MSH6 SLX4 BRCA1 NOTCH2 RAD51D PIK3R1 NF2 TSC2 RAD51C CDK12 RAD50 MLH1 CDKN2B FANCA PMS2 STK11 MRE11 POLE BAP1 CDKN1B NOTCH1 NF1 RAD51B ATR PTCH1 RAD51 ATRX BRCA2 TSC1 TP53 RB1 RNF43 CDKN2A NBN SETD2 CREBBP CHEK1 SMARCA4 ARID1A MSH2 PTEN FANCD2 PALB2 FANCI

Column: GCC-61-653-s001.xlsx-Sheet1-Unnamed_2
Caption: full exons, copy numbers, and fusions of current clinical relevance in 161 genes (Table **S1**)  Table S1 Oncomine comprehensive assay  Click here for additional data file
Genes (47): MYCL CDK4 PDGFRA TSC2 CDK2 PPARG FGF3 AKT1 TERT ESR1 AKT2 MYC MET FGF19 IGF1R RICTOR MDM2 CCND1 CDKN2B EGFR NTRK2 NTRK3 ALK CDK6 FLT3 NTRK1 FGFR2 CCND2 AR TSC1 FGFR3 KRAS MYCN PIK3CA MDM4 CCNE1 KIT CDKN2A AKT3 BRAF ERBB2 FGFR1 FGFR4 CCND3 PDGFRB PIK3CB AXL
